Paper: PMC3705954
Gene lists read by software from the paper's tables and supplementary files (Rummagene). Names were converted to human gene symbols, whatever the organism studied; row order is not kept.

Column: v1.xml-Table_1-Probable_gene_association
Genes (57): CYP7A1 ICOSLG ATP8B1 SIK2 HNF1A TYK2 CD28 RAD51B IL2RA NR1H4 CARD9 CD80 ELMO1 PALLD TM4SF4 SPIB ALLC SLCO1B1 DENND1B TNFSF15 AR GPBAR1 IL12B TNFAIP2 ABCB11 GPR35 IL7R MAPT TCF4 BACH2 ESR2 NFKB1 POU2AF1 APOC1 UGT1A1 APOB MST1 IL12RB2 APOA1 CCL20 REL CCKAR LRPAP1 TNFRSF1A RPS6KA4 CETP GGT1 HDAC7 PLCL2 IL22RA2 SLC10A2 KLF3 CD226 ABCG8 ABCB4 BCL2L11 GAD2
